Paper: PMC2474627
Gene lists read by software from the paper's tables and supplementary files (Rummagene). Names were converted to human gene symbols, whatever the organism studied; row order is not kept.

Column: 1751-0147-50-27.nxml--Gene
Caption: from exons, separated by introns, preferentially located in the coding region, closer to the **3**  Primer sequences of genes of interest. Sequences were obtained from Canis lupus familiarisPRSS11MTSS1CLPTM1SMYD2GAPDH
Genes (5): CLPTM1, GAPDH, HTRA1, MTSS1, SMYD2
